Paper: PMC13631555
Gene lists read by software from the paper's tables and supplementary files (Rummagene). Names were converted to human gene symbols, whatever the organism studied; row order is not kept.

Column: MCO2-7-e70993-s001.pdf-7-Gene_Symbol
Genes (16): BIRC3 ALK BTK BCL2 CCND3 B2M CCND2 BRAF BCL6 BCOR CCND1 BCR CARD11 ARID1A ARID1B ATM

Column: MCO2-7-e70993-s001.pdf-7-Gene_Symbol_1
Genes (16): CXCR5 DDX3X DUSP22 EP300 EPHA7 CD28 CXCR4 CTLA4 IKZF1 CD274 CDKN2B CDKN2A CD79B DNMT3A CREBBP CD79A

Column: MCO2-7-e70993-s001.pdf-7-Gene_Symbol_2
Genes (16): FGFR1 EZH2 ITK RELN CD58 IDH2 GNA13 GATA3 IRF4 ERBB4 FAS ID3 ETV6 FOXO1 JAK1 FBXW7

Column: MCO2-7-e70993-s001.pdf-7-Gene_Symbol_3
Genes (16): KRAS MAP2K1 IRF8 JAK2 KMT2D NOTCH1 JAK3 NOTCH2 KMT2A MYD88 MEF2B PAX5 MTOR PCLO MYC KIT

Column: MCO2-7-e70993-s001.pdf-7-Gene_Symbol_4
Genes (16): SETD2 SGK1 RHOA KLHL6 RB1 PTEN PLCG2 SOCS1 PIK3CA PRDM1 PDGFRB PDCD1LG2 PHF6 SMARCA4 PIM1 SF3B1

Column: MCO2-7-e70993-s001.pdf-7-Gene_Symbol_5
Genes (13): STAT5B TP63 STAT6 TCF3 TNFRSF14 TP53 TET2 STAT3 XPO1 SYK NSD2 TNFAIP3 WT1

Column: MCO2-7-e70993-s001.pdf-8-M1_signature
Genes (11): TLR4 FCGR3A IL7R FCGR1A CD86 FCGR2A TLR2 CD80 SELP CCR7 CXCL10

Column: MCO2-7-e70993-s001.pdf-8-M2_signature
Genes (10): MRC1 RETNLB CLEC4A IL1B CD209 TNFSF10 CD36 CD163 FCER2 CXCR4

Column: MCO2-7-e70993-s001.pdf-8-N1_signature
Genes (22): IRF1 IL1B CXCL9 CXCL10 NOS2 CCL17 CCL3 IL12A FAS CCL5 CD80 IL1A IFNGR1 MPO FCGR1A ELANE CXCL13 ICAM1 STAT1 CD86 CCL4 TNF

Column: MCO2-7-e70993-s001.pdf-8-N2_signature
Genes (22): CXCL8 ARG1 MRC1 VEGFA S100A8 ARG2 CCL2 CXCR2 CSF3R IL10 CXCR1 MMP8 CXCL5 ORM1 HIF1A IL6 LCN2 CXCL1 MMP9 TGFB1 CXCL2 S100A9

Column: MCO2-7-e70993-s001.pdf-8-Exhaustion_signature
Genes (12): KLRG1 CD244 LAG3 PDCD1 HAVCR2 ENTPD1 TIGIT TOX EOMES CD160 TBX21 CTLA4

Column: MCO2-7-e70993-s001.pdf-9-Antibodies
Genes (8): CD4 FCGR3B CD8A CCL5 CD14 PTPRC NCAM1 LAMP1
